Paper: PMC8963461
Gene lists read by software from the paper's tables and supplementary files (Rummagene). Names were converted to human gene symbols, whatever the organism studied; row order is not kept.

Column: fmicb-13-861734.nxml--Gene
Caption: GAPDHPGC-1αTFAMNRF-1ATP5G1Cox5aMFN1MFN2Drp1FIS1MTFP1METTL3METTL14WTAPFTOALKBH5YTHDC1YTHDF1YTHDF2YTHDF3MCU
Genes (9): FTO MCU YTHDF2 VDR METTL14 YTHDF3 ALKBH5 YTHDF1 METTL3

Column: fmicb-13-861734.nxml--Genes
Caption: GAPDHPGC-1αTFAMNRF-1ATP5G1Cox5aMFN1MFN2Drp1FIS1MTFP1METTL3METTL14WTAPFTOALKBH5YTHDC1YTHDF1YTHDF2YTHDF3MCU
Genes (18): ATP5MC1 MFN2 GAPDH NFE2L1 MCU METTL3 YTHDF3 FIS1 MFN1 FTO ALKBH5 YTHDF1 WTAP METTL14 YTHDF2 YTHDC1 MTFP1 TFAM
